Paper: PMC13800839
Source: Rummagene, which extracts columns of genes from supplementary tables. Genes are given as human symbols even where the study used another organism, and not in the table's order.

Column: v1.xml-Table_1-Marker_Genes
Genes (6): STEAP4, SPRR3, MUC5AC, CD3D, CD19, TYROBP
